Paper: PMC13770735
Source: Rummagene, which extracts columns of genes from supplementary tables. Genes are given as human symbols even where the study used another organism, and not in the table's order.

Column: v1.xml-Table_4-Gene
Genes (9): APOH FGG GAPDH FGA AMBP F2 AHSG SERPINC1 FGB
